Paper: PMC10944609
Source: Rummagene, which extracts columns of genes from supplementary tables. Genes are given as human symbols even where the study used another organism, and not in the table's order.

Column: 12859_2024_5706_MOESM1_ESM.pdf-48-T2
Genes (6): ANKRD11 CD1A CD2 CD4 CD6 SLC25A5
